Gene lists read by software from the paper's tables and supplementary files (Rummagene). Names were converted to human gene symbols, whatever the organism studied; row order is not kept.

Genes (45): CALCOCO2 CCL21 AQP4 CCL14 ACOD1 ACTR3 ARG1 C1QBP AIF1 BTN3A2 CCL23 CCL18 B2M CAMK2D CCL24 CASP1 CCL19 BCL3 CCL17 AXL CCL2 ADAMTS13 CAMK2B CAPN2 ADAR ACTR2 CAMK2A CCL20 AIM2 CCL3L1 CAMK2G ASS1 CCL15 CCL13 BST2 CCL26 CACTIN CCL3 CCL3L3 CCL25 ABL1 CCL22 CCL1 CCL11 CCL16
Column: 7900785.f1.docx-0-ABCE1
Caption: Table 1: the candidate IFN-related genes. Supplementary Table 2: the univariate and multivariate Cox regression analysis of overall survival in GSE26193. Supplementary Table 3: the univariate and multivariate Cox regression analysis of overall survival in GSE51088. Supplementary Table 4: DEGs between two groups based on the risk scores of signature. Supplementary Table 5: survival analysis of DNA methylated signature-related genes using the GSCA database. Supplementary Table 6: prediction of top and bottom 20 drugs targeting positive and negative correlation using CMap database based on signature  Click here for additional data file

Genes (45): CDC34 CYP27B1 CD160 CYRIB CD274 CD226 CD244 CEBPG CTNNB1 CHUK CDC42 CCR7 CD47 CNOT7 CITED1 CD44 CCR2 CDC37 CDC42EP2 CD3E CD2 CREBBP CRTAM CCL5 CD276 CD40 CR1 CYLD DAPK3 CD96 CXCL16 CX3CL1 CIITA CD58 DAPK1 CGAS CD14 CRCP CCL7 DCST1 CLEC7A CD74 CDC42EP4 CLDN1 CCL8
Column: 7900785.f1.docx-0-CCL4

Genes (44): GBP7 HCK GATA3 GPATCH3 GBP1 FZD5 HLA-DQA1 HLA-B EPRS1 HERC5 FCGR1A HLA-DPA1 GBP5 FASLG EP300 DHX58 GSN GBP6 DHX9 DHX33 GBP4 GCH1 GBP3 HLA-C FOXP3 FADD FLOT1 DHX36 HLA-DPB1 GBP2 EBI3 DDX41 DTX4 GAS6 EIF2AK2 F2RL1 RIGI EGR1 GAPDH EDN1 DDX3X G3BP1 HAVCR2 HLA-A
Column: 7900785.f1.docx-0-DDIT3

Genes (45): IFNA21 IFITM2 IFNA4 HRAS IFITM1 IFI30 HLA-DRB5 IFIT1B IFNA17 HSP90AA1 HSPD1 IFIT2 IFIT3 IFNA1 IFIT1 IFI27 HLA-DRA IFNA5 IFIH1 IFI16 IFNA2 HLA-F HPX IFNA13 HLA-DQB1 HLA-DRB1 HTRA2 HLA-DQB2 IFI35 ICAM1 IFNA14 IFNA10 HMGB2 IFITM3 HFE HLA-G IFNA6 IFNA16 HMHB1 IFI6 HMGB1 HLA-DRB3 HSP90AB1 HLA-E HLA-DRB4
Column: 7900785.f1.docx-0-HLA-DQA2

Genes (45): IKBKE IFNL1 ILRUN IL12RB2 INHBA IRF2 IL18 IL18R1 IL27RA IP6K2 IRGM IL10 IL1B IRAK1 IRF3 ISG15 IRF8 IL12RB1 IRF1 IRF7 IRGC IL12A IL33R IFNAR1 IL21 IL36RN IRF4 IL33 IL23A IFNG IL20RB INHA IRF5 IFNGR1 IL2 IFNAR2 IL1R1 IRF9 IL23R IFNB1 IL12B IL27 IFNGR2 IRF6 IFNA8
Column: 7900785.f1.docx-0-IFNA7

Genes (41): LGALS9B LAPTM5 METTL3 JAK1 MRE11 MNDA LSM14A JAK2 LGALS9C NLRP4 NDUFA13 MUL1 MMP12 LTA MYD88 LRRFIP1 LILRB1 LAMP3 MYO1C KLHL20 MEFV LILRA4 KYNU MT2A NFKB2 MX2 MED1 MID1 NLRC3 MX1 MRC1 ISL1 NCAM1 LGALS9 NLRC5 MAVS ITCH LILRB4 LGALS7B KIF5B NFKB1
Column: 7900785.f1.docx-0-ISG20

Genes (45): NR1H4 POLR2K PLSCR1 NUB1 PARP9 PGLYRP2 POLR3E POLR2H OAS1 OTOP1 PGLYRP3 PDE12 POLR1C POLR3K NMI POLR3GL PDE4B NOS2 OTUD5 POLR3G NPLOC4 OASL PARP14 POLR3D POLR2F POLR3F POLA1 PIN1 NR1H3 POLR3B PDCD1LG2 PML PDE4D PCBP2 POLR3A PIAS1 OAS2 POLR2L PLCG2 NR1H2 OAS3 PNPT1 POLR3H POLR2E POLR3C
Column: 7900785.f1.docx-0-NLRX1

Genes (45): RELA RAB43 RNF135 PRKCD PTPN11 SHFL PRKDC SCRIB PTPN1 RELB RPL13A RASGRP1 PTPN2 RIOK3 RAB20 PTPN6 SAMHD1 RO60 REL RNF216 RNASEL SASH3 PYHIN1 RSAD2 SLAMF6 RARA RNF125 PQBP1 PTPN22 RAB7B SCGB1A1 PYCARD PTAFR PRNP RIPK3 PPM1B RIPK2 SLC11A1 PSMB8 SHMT2 PTPRS RNF26 RPS6KB1 SETD2 SIRPA
Column: 7900785.f1.docx-0-PPARG

Genes (45): SPN TPR SLC7A5 TP53 CRIPTO STAT1 TRAIP TLR8 SP100 TRIM21 STING1 TOMM70 TLR3 TBK1 TICAM1 SYNCRIP TNFAIP3 SUMO1 STAT2 TNF STXBP3 TNFSF4 IFT54 TRAF3 STAT6 TLR4 STXBP4 SNCA TAX1BP1 STX4 SMPD1 SLC30A8 SOCS3 TIRAP STAR TRIM22 SOCS1 TLR9 STX8 TLR7 TLR2 STXBP1 TREX1 TRIM15 SYK
Column: 7900785.f1.docx-0-SLC26A6

Genes (43): XRCC6 TRIM26 ZP3 WAS VAMP3 XCL2 TTLL12 UBE2G2 TRIM27 XCL1 VIM XAF1 ZCCHC3 UBA7 ZC3H12A TRIM5 VPS26B TRIM56 TRIM6 UBD YY1 UBE2L6 ZBP1 TRIM8 TRIM34 WNT5A XRCC5 TRIM62 TRIM31 VCAM1 TRIM68 ZFPM1 ZYX YTHDF2 TYK2 TRIM38 UBE2K UFD1 USP18 YTHDF3 TXK TRIM32 VSIR
Column: 7900785.f1.docx-0-TRIM25

Genes (10): SIGLEC1 CCN1 CA8 PDGFRA GCNT3 PTPRC PPEF1 HTR2B DKK2 AIF1
Column: 7900785.f1.docx-3-FZD5

Genes (12): RASGRP3 HS3ST3A1 SPP1 CYP7B1 DDR2 KCNE4 DEPDC7 SLAMF7 FLRT2 CD36 FIBIN PLPP4
Column: 7900785.f1.docx-3-MPEG1

Genes (12): GREM1 RUNX1 IGF1 SELP BGN VIM ABCA6 RGS1 GIMAP8 PTGER2 CCL19 ADAMTS5
Column: 7900785.f1.docx-3-CFD

Genes (12): C1QTNF5 NID2 CD93 ALPK2 SULF2 RGS2 MS4A6A FILIP1L GPR84 BCHE GPR18 EBF3
Column: 7900785.f1.docx-3-RCN3

Genes (12): GASK1B TMEM200A OMD FMO2 ALOX5AP CTSK ZFHX4 EFEMP1 FCGR2B ENOX1 HSD17B6 PLPPR4
Column: 7900785.f1.docx-3-CDR1

Genes (12): IGSF6 COL1A2 CXCL14 ADH1C EDIL3 TFEC GPR183 SERPINF1 ACTG2 KLRB1 TLR8 FNDC1
Column: 7900785.f1.docx-3-ADAMDEC1

Genes (10): COMP FAP COL10A1 MYH11 SFRP2 THBS2 F13A1 ASPN LUM DCN
Column: 7900785.f1.docx-3-OGN

Genes (6): MED1 POLR3H AXL CCL15 SLC30A8 FZD5
Column: 7900785.f1.docx-4-Gene_symbol; DM2022-7900785.nxml--Gene

Paper: PMC9236773
